Paper: PMC7014579
Gene lists read by software from the paper's tables and supplementary files (Rummagene). Names were converted to human gene symbols, whatever the organism studied; row order is not kept.

Column: f1000research-9-23002.nxml--Epigenetic_regulators
Genes (14): CHD7, CHD8, FTO, HDAC1, HDAC10, HDAC11, HDAC2, HDAC3, HDAC6, PRMT1, PRMT5, PRRC2A, SIRT1, SIRT2
